Source: Rummagene, which extracts columns of genes from supplementary tables. Genes are given as human symbols even where the study used another organism, and not in the table's order.

Genes (12): BTK, CD44, FYN, IDO1, IKBKB, IL21R, INPP5D, ITGA4, ITGAL, PIK3CG, PRKCD, SYK
Column: pone.0292998.s005.docx-0-Unnamed_0; pone.0292998.s007.docx-0-Unnamed_0; pone.0292998.s006.docx-0-Unnamed_0
Caption: 1. Other candidate genes did not show such potentials as ITGAL (Tables 1 and **S1**)  ROC curve data of GSE119600 for 12 candidate genes.(DOCX)  Click here for additional data file

Paper: PMC10578581
